Gene lists read by software from the paper's tables and supplementary files (Rummagene). Names were converted to human gene symbols, whatever the organism studied; row order is not kept.

Genes (13): CCR6 IL21 TNF XCR1 TBX21 IL22 IL10 ALDH1A1 IL6 CXCL8 STAT3 IL23A RPL32
Column: pone.0053647.pdf-1-Gene_Symbol

Paper: PMC3542340
